Gene lists read by software from the paper's tables and supplementary files (Rummagene). Names were converted to human gene symbols, whatever the organism studied; row order is not kept.

Genes (5): C2, C3, C4A, C5, C6
Column: jcm-13-06231.nxml-Table_1-Unnamed_0

Paper: PMC11508258
